Paper: PMC10908107
Gene lists read by software from the paper's tables and supplementary files (Rummagene). Names were converted to human gene symbols, whatever the organism studied; row order is not kept.

Column: 12967_2024_5023_MOESM6_ESM.xlsx-Sheet1-Unnamed_1
Genes (946): ABCC1 ABCC11 ABCC3 ABCF1 ABCF2 ABI1 ABLIM1 ABTB3 ACAA1 ACAA2 ACAP1 ACBD5 ACO1 ACOT7 ACSL3 ACTN2 ACTR1A ACTR3B ADAR ADD1 ADPRS ADRM1 AGBL5 AGO1 AGO3 AGO4 AGPS AHCYL1 AHCYL2 AHSA1 AIMP2 AKAP6 AKIP1 ALDH18A1 ALK ALMS1 AMIGO2 ANK1 ANKK1 ANKRA2 ANKZF1 ANP32B AP1B1 AP1G1 AP3B1 APEH APEX1 APOBEC3C APOBEC3D APOBEC3F APOBEC3G ARF4 ARF5 ARF6 ARHGEF2 ARL11 ARL17A ARMCX3 ARPC1A ARPC1B ARPC5 ARPC5L ASB7 ASNS ASS1 ATAD3A ATAD3B ATAD3C ATIC ATL3 ATP1A1 ATP1A3 ATP2A1 ATP2A2 ATP2A3 ATP2B1 ATP2B2 ATP2B3 ATP2B4 ATP6V1C1 BCAS2 BCLAF1 BCO1 BET1 BSG BTN3A1 BUD13 BUD31 BYSL BZW1 C11orf98 C1QBP C1orf167 CACNA1E CAD CAMK2A CAMK2B CAMK2D CAMK2G CAND1 CAPNS2 CAV1 CAVIN3 CBX1 CBX3 CCAR2 CCDC160 CCDC22 CCDC57 CCDC63 CCDC86 CCDC9B CCT6B CD180 CD2AP CD59 CD81 CDC42 CDC5L CDIPT CDK5 CEP162 CEP170 CHD1 CHD2 CHMP2A CHMP4B CIT CKAP5 CLINT1 CLPX CMAS CMSS1 CNDP2 CNN3 CNOT1 CNOT12 CNOT9 CNP COASY COL18A1 COPA COPB1 COPG1 COPG2 COPS2 COX4I1 CPEB2 CPEB3 CPEB4 CPNE3 CPSF1 CPSF2 CPSF3 CPSF4 CPT1A CSDE1 CSK CSNK1A1 CSNK1A1L CSTF1 CSTF2T CSTF3 CTNNB1 CTNNBL1 CTNND1 CTNND2 CTSB CWC25 CYFIP1 CYFIP2 CYP2S1 CYP4F11 CYP4F12 CYP4F2 CYP4F3 CYRIA CYRIB CYTH4 DAP3 DARS1 DAZAP1 DBN1 DBR1 DCAF13 DCAF7 DCUN1D5 DDB1 DDX19A DDX19B DDX21 DDX24 DDX27 DDX41 DDX42 DDX5 DDX50 DDX52 DDX55 DDX56 DEK DHRS7 DHRS7B DHX16 DHX29 DHX37 DHX57 DHX8 DIDO1 DKC1 DLAT DNA2 DNAH11 DNAH8 DNAJA3 DNAJC9 DPM1 DSG2 DST DUSP11 DUSP3 DYNC1H1 DYNC2H1 DYNLL1 DYNLL2 EDC4 EFHD1 EFTUD2 EHD4 EIF1AX EIF1AY EIF2AK2 EIF2S1 EIF2S2 EIF2S3B EIF3D EIF3G EIF3L EIF3M EIF4B EIF4E EIF4G2 EIF4G3 EIF5B ELAVL2 ELAVL4 ELOC ELP3 EMSY EPHA2 ERGIC1 ERH ERICH3 ERP44 ESD ETV6 EVC2 FAH FAHD1 FAM120B FAM193A FAM216A FAM50A FARSA FARSB FASN FAT1 FAT3 FBH1 FBXO25 FBXW11 FCHO2 FECH FHIP1A FIP1L1 FIS1 FKBP15 FKBP3 FKBP9 FLII FLOT2 FMNL2 FMNL3 FOCAD FTH1 FTSJ3 GADD45GIP1 GALC GALK2 GANAB GAR1 GATAD1 GBE1 GCN1 GEMIN4 GEMIN5 GET3 GFPT1 GFPT2 GIT1 GMDS GNA11 GNA12 GNA13 GNA14 GNAI1 GNAI2 GNAI3 GNAL GNAO1 GNAQ GNAS GNAT1 GNAT2 GNAT3 GNAZ GNB1 GNB2 GNB3 GNB4 GNG12 GNL2 GNL3L GOLGA2 GOLT1B GPATCH4 GRIK1 GRIK2 GRPEL1 GRWD1 GSPT1 GSPT2 GSTO1 GTF3C4 GTPBP1 GTPBP4 H1-0 HABP4 HACD3 HAGH HDAC1 HDAC2 HDLBP HEATR1 HGH1 HINT2 HK1 HK2 HK3 HKDC1 HMGA2 HMMR HMOX1 HNRNPUL2 HSD17B12 HSPA4 HTT HUWE1 HYOU1 IARS1 IDH3B IFI16 IFI35 ILK IMMT INPP5K IPO4 IPO5 IPO9 IQGAP2 IQGAP3 IST1 ITGAV ITGB4 ITPR1 ITPR2 ITPR3 JAK1 KALRN KANK2 KARS1 KCTD3 KDM5A KGD4 KHDRBS3 KIDINS220 KIF13B KIF1A KIF1B KIF1C KIF22 KIF23 KIF5A KIF5B KIF5C KLC1 KLF10 KLHL41 KPNA1 KPNA5 KPNA6 KRR1 KTN1 LARP1B LARP4 LARS1 LDAF1 LDAH LDHAL6B LEFTY2 LIG3 LIMA1 LIMCH1 LMO7 LONP1 LRRC47 LRRFIP2 LSM14B LSM2 LSM4 LTV1 LUC7L LUC7L2 LUC7L3 LUZP1 MACROH2A1 MAGEA1 MAGEA4 MAGEA8 MAGEB2 MAGT1 MAP1LC3B MAP1LC3B2 MAP2 MAP3K20 MAP7D1 MARK3 MARS1 MAT2B MCCC1 MCCC2 MCM3 MCM5 MCM7 ME1 MECP2 MESD MFHAS1 MGST1 MGST3 MISP MLPH MMGT1 MMS19 MOGS MPG MPST MRGBP MRM3 MRPL11 MRPL14 MRPL17 MRPL21 MRPL22 MRPL33 MRPL40 MRPL44 MRPS11 MRPS14 MRPS17 MRPS18A MRPS18B MRPS2 MRPS21 MRPS22 MRPS25 MRPS26 MRPS27 MRPS31 MRPS35 MRPS7 MRPS9 MTCH2 MTDH MTPAP MUCL1 MYADM MYCBP MYCBP2 MYEF2 MYH1 MYH13 MYH15 MYH2 MYH3 MYH4 MYH6 MYH7 MYH7B MYH8 MYLK MYO15A MYO18A MYO1A MYO1B MYO1D MYO1E MYO1F MYO1H MYO3B MYO5B MYO5C MYO7A MYO7B MYRIP NAGK NAT10 NAXD NCBP2 NCBP2L NCKAP1 NCOA7 NCSTN NDUFA10 NDUFA5 NDUFA6 NDUFB4 NDUFS1 NELFCD NELFE NFKB1 NHP2 NHSL3 NIBAN2 NIN NMT2 NNMT NOB1 NOC4L NOL7 NOP10 NOP56 NOP58 NOP9 NPEPL1 NPHP4 NPM1 NRIP1 NSUN5 NT5C1B NT5DC3 NT5E NTMT1 NTPCR NUSAP1 NXF1 OBSCN OCIAD1 OGDH OGDHL OLA1 OPA1 OR11A1 OR5AC2 OR6J1 OSBPL8 OSBPL9 OTOA P4HA1 PABPC4L PACSIN2 PAICS PAIP1 PAK1IP1 PARD3 PATJ PATZ1 PBXIP1 PCBP4 PCK1 PCK2 PCM1 PCNT PCYOX1 PDCD11 PDCD6IP PDCD7 PDHB PDLIM7 PEPD PES1 PFKM PGM1 PHAX PHRF1 PINX1 PIP4P1 PKLR PKP3 PKP4 PLCD3 PLIN2 PLOD1 PLOD2 PLS1 PMM2 PNN PNPLA6 PNPLA7 POLR2C PPFIBP1 PPFIBP2 PPIL1 PPL PPP1CA PPP1CB PPP1CC PPP1R10 PPP1R12B PPP1R12C PPP1R18 PPP2CA PPP2CB PPP2R2A PPP2R2C PPP2R5D PPP3CA PPP3CB PPP3CC PPP6C PRC1 PRKACA PRKACB PRMT1 PRMT5 PRNP PRPF19 PRPF3 PRPF4 PRPF6 PRPF8 PRPSAP1 PRR3 PSAP PSIP1 PSMB3 PSMC4 PSMC6 PSMD5 PSMD6 PSMD7 PSME2 PTCD3 PTDSS1 PTGES2 PTK2 PTPN1 PUM1 PUM2 PWP1 QARS1 RAB27A RAB27B RAB34 RAB5A RAB5B RAC1 RAD23B RALA RALB RALY RALYL RANBP6 RASD1 RAVER1 RBBP5 RBL1 RBM10 RBM15 RBM25 RBM27 RBM3 RBM4 RBM42 RBM47 RBM4B RBM6 RBMS1 RBMS2 RBMS3 RBPMS RCN2 REEP3 RELA REPIN1 REV1 REV3L RFC1 RFC2 RFC4 RFC5 RHOA RHOC RHOG RIN1 RNMT RNPC3 RPA1 RPA3 RPL22L1 RPL3 RPL34 RPL35A RPL36A RPL38 RPN1 RPN2 RPP25L RPP38 RPS26 RPS27 RPS27L RPS29 RRAS RRAS2 RRP12 RRP1B RSL1D1 RTCA RTN1 S100A10 S100A16 SACK1D SACK1G SACK1H SAMD4A SAMD4B SAMHD1 SAP18 SARS1 SART1 SART3 SCO1 SDHA SDHB SDSL SEC16A SEC22B SEC23A SEC24C SEC61A1 SEC61A2 SEC61G SEPTIN2 SEPTIN9 SETX SF1 SF3A3 SF3B2 SF3B3 SFMBT2 SFXN3 SGPL1 SH3KBP1 SH3PXD2A SH3PXD2B SHFL SHKBP1 SHMT1 SIPA1L2 SIPA1L3 SLC22A6 SLC25A1 SLC25A10 SLC2A1 SLFN5 SLX9 SMARCC2 SMN1 SMS SMTN SNRNP200 SNRNP35 SNRNP70 SNRPA SNRPA1 SNRPB2 SNRPD2 SNRPE SNTB2 SNU13 SNW1 SNX12 SPATA7 SPATS2 SPATS2L SPECC1L SPOP SPTAN1 SPTB SPTBN2 SPTBN4 SPTLC3 SQOR SRP68 SRPK1 SRPK2 SRRM2 SRRT SRSF4 SRSF5 SRSF9 SRXN1 SSB STK24 STK25 STK26 STOML2 STOML3 STRA6 STRBP STT3A STXBP3 SUCLA2 SUGP2 SULT1A1 SUMF2 SVIL SYMPK SYNE2 TAX1BP3 TBCB TBL2 TCEAL3 TCEAL5 TCEAL6 TCOF1 TDRD3 TECR TEFM TFAM TFB1M TFB2M TFCP2 TFPI2 TFRC TGFBI THOC1 THOC2 THOC3 THOC5 THOC6 THOC7 THSD4 TIA1 TIAL1 TIMM17B TIMM23 TIMM23B TIMM50 TJP1 TKFC TLN2 TMCO1 TMEM106B TMEM43 TMEM86A TMF1 TMOD1 TMX3 TNFAIP2 TNPO3 TNRC6A TOMM40 TOP1 TOP1MT TOP3B TOR4A TPP2 TPT1 TPX2 TRA2B TRIM25 TRIM27 TRIM28 TRIM56 TRIO TRIOBP TRIP12 TRIP4 TSEN34 TSG101 TSLIG2 TSR1 TST TWNK U2AF1 U2AF2 UACA UBA2 UBE2I UBE2M UBLCP1 UCHL3 UFD1 UMPS UNC45A UPF2 UQCR10 UQCRFS1 USO1 USP11 USP15 USP4 USP49 USP5 USP7 USP9X VAPA VARS1 VIRMA VPS8 WDR1 WDR33 WDR77 WTAP WWC2 XPO1 XPR1 YME1L1 YTHDC2 YTHDF1 YTHDF3 ZC3H13 ZC3H14 ZC3H15 ZC3H4 ZC3H7A ZC3H8 ZCCHC3 ZFR ZFYVE19 ZGPAT ZNF622 ZNF654 ZNFX1
